Paper: PMC6125373
Source: Rummagene, which extracts columns of genes from supplementary tables. Genes are given as human symbols even where the study used another organism, and not in the table's order.

Column: Table_1.DOCX-0-Gene_Symbol
Caption: and skeletal muscle assigned the patient to mitochondrial haplogroup X2b and detected the homoplasmic m.8393C>T/p.Pro**1**  List of variants of uncertain significance with MAF < 0.01 detected in the proband using Mito-chip  Click here for additional data file
Genes (11): ACAD10, CCT7, COQ8B, CPS1, FDXR, GRSF1, MIMS2, MIPEP, RHOT2, SLC37A4, TOP1MT
